Paper: PMC12469275
Source: Rummagene, which extracts columns of genes from supplementary tables. Genes are given as human symbols even where the study used another organism, and not in the table's order.

Column: ijms-26-08793.nxml-Table_1-Gene_Names
Genes (18): ABCA10, BLTP1, CHL1, DAAM2, EMILIN3, FHOD3, FSTL1, HAVCR2, HPS1, LAMP1, MYO16, MYO18A, OTUD6A, SCNN1A, SET, THADA, TNK1, ZNF528
